Paper: PMC10641254 (part 3 of 6)
Source: Rummagene, which extracts columns of genes from supplementary tables. Genes are given as human symbols even where the study used another organism, and not in the table's order.

Column: mmc6.xlsx-Metabolic_Gene_Markers_Tumors-Unnamed_1
Genes (187): ABAT ABCA1 ACAT1 ACO1 ACO2 ACOX3 ACP2 ACSL1 ACSL4 ACSS1 ADA ADCY9 ADHFE1 AGPAT2 AK1 AK3 ALAS1 ALDH1A1 ALDH7A1 ALG12 AMD1 AMY2B APOC1 APOC2 APOE ARSB ASNS ASPA ATP1B1 ATP1B2 ATP6V0A1 ATP6V1A ATP8A1 AUH BCKDHA BDH1 CA2 CBR3 CERT1 CHKA CKB CLYBL CPT2 CRAT CYP27A1 CYP7B1 DCT DECR1 DHFR DLAT DPYSL3 ECHDC2 ECI1 ECI2 ELOVL2 ELOVL6 EPHX2 ETFDH ETNK2 FAH FH G6PC3 GALK2 GALNT3 GCNT2 GK GLA GMDS GMPPB GMPR GNPDA2 GOT1 GYG1 GYG2 GYS1 HADH HIBCH HK1 HMGCR HMGCS1 HS3ST1 HS6ST1 HSD17B4 HSD17B7 HSD17B8 INPP1 IP6K1 LAP3 LDHC LRP2 MAOB MGAT4A MGAT4B MGAT5 MMAA MSMO1 MTAP MTHFD2L MTHFR NAGLU NAMPT NANS NAPRT NDST1 NDUFA2 NDUFA8 NDUFB6 NDUFS1 NDUFS3 NDUFS4 NLN NMNAT1 NMRK1 NNT NUDT9 OXCT1 PAFAH2 PAICS PANK4 PAPSS2 PC PCCA PDE10A PDE3B PDE4D PDE5A PDE6D PDE7A PFKFB2 PGM2 PIGA PIGB PIGS PIGW PIK3C2A PIK3C2B PIK3R1 PIK3R3 PLA2G12A PLA2G4A PLCD3 PLOD2 PLPP1 PLPP2 PPA2 PPAT PTDSS1 PTGES2 PTGIS QDPR QPRT RDH13 RDH14 RRM2B SC5D SCD5 SDHA SDHD SEPHS2 SETD7 SLC12A2 SLC12A7 SLC16A10 SLC18A2 SLC19A2 SLC22A5 SLC25A12 SLC25A20 SLC25A27 SLC25A4 SLC37A1 SLC43A1 SLC46A1 SLC4A4 SLC7A5 SLC7A6 SLC9A8 SMPD1 ST3GAL1 SUCLA2 TGDS TYR TYRP1 UGCG UGT8 UQCRFS1 XYLT1

Column: mmc6.xlsx-Metabolic_Gene_Markers_Tumors-Unnamed_14
Genes (141): AADAT ABAT ABCC3 ACACA ACADVL ACAT1 ACOT1 ACOT2 AGPAT4 AKR1A1 ALDH1A3 ALDH1B1 ALPL AMDHD1 AMPD2 ASNS ASS1 ATP1B2 ATP2B1 B3GNT7 B4GALNT1 BCAT1 BHMT2 CA7 CA9 CAD CBS CHPF CHPF2 COQ7 CRLS1 CYB5R2 CYP1B1 CYP26A1 DGAT1 DLAT DOT1L DPM1 DPM3 DPYSL3 DTYMK ECHDC2 ENO3 ENTPD1 ENTPD2 ENTPD6 EXT1 FADS2 FASN GALNT4 GALNT5 GART GBGT1 GCLM GFPT1 GGCT GLRX2 GLUD1 GNPNAT1 GOT1 GOT2 GPT GPX7 GSS GUCY1B1 HAS2 HMGCR HS6ST1 HSD3B2 IDUA IREB2 ITPKA IVD LCAT MCCC2 ME1 MOGS MTHFD2 MTHFS MVD NDUFB6 NME2 NME4 NOS3 ODC1 OXSM P4HA1 P4HA2 PAFAH1B1 PCCB PDE4C PDE6B PFAS PGP PHGDH PI4KB PIGL PIGO PIP5K1A PLOD2 PMM2 PNP PNPLA3 PTGIS RBP4 RDH10 RPIA SERPINA3 SHMT2 SLC16A1 SLC16A3 SLC22A4 SLC23A2 SLC25A11 SLC25A19 SLC25A22 SLC2A13 SLC2A3 SLC38A1 SLC3A1 SLC4A2 SLC4A8 SLC5A3 SLC5A6 SLC6A6 SLC7A2 SLC7A6 SMPD4 SPHK1 SQLE ST8SIA5 SUCLG1 SULT1A1 TFRC TK1 TUSC3 UCK2 UGDH UGT8 UMPS UPP1

Column: mmc6.xlsx-Metabolic_Gene_Markers_Tumors-Unnamed_27
Genes (439): AACS AADAT AASDHPPT AASS ABCB4 ABCC1 ABCC3 ABCD1 ABCD3 ACAA1 ACAA2 ACACB ACADVL ACO1 ACOT8 ACOX2 ACOX3 ACP2 ACP6 ACSS2 ACSS3 ACY1 ADCY3 ADCY6 ADCY7 ADSL ADSS1 AGL AGPAT3 AGPAT4 AGPAT5 AK4 AK7 AKR1B1 ALAD ALAS1 ALDH1A3 ALDH3B1 ALDH6A1 ALDOC ALG1 ALG8 AMACR AMPD2 AMPD3 ANPEP APRT AQP1 ARG2 ARSB ASL ATP2B1 ATP6V1C1 ATP6V1C2 ATP6V1D B3GALNT1 B3GALT4 B3GALT6 B3GNT5 B3GNT7 B4GALNT1 B4GALT1 B4GALT2 B4GALT3 B4GALT6 B4GALT7 BCAT1 BCAT2 BDH1 BLVRA C1GALT1 CA12 CA9 CANT1 CAT CDIPT CES2 CHKA CHKB CHPF CHPF2 CHST1 CHST11 CHST12 CHST14 CHST3 CHSY1 CINP CKB CMAS COQ2 COQ6 COQ7 CPT1A CPT1C CPT2 CRAT CRLS1 CSGALNACT1 CSGALNACT2 CTH CTPS2 CYB5D1 CYB5R2 CYBRD1 CYP26A1 CYP2J2 CYP3A5 DBT DCK DCTD DECR2 DGAT2 DGKA DGKD DGKI DGKQ DGKZ DGUOK DHCR7 DHODH DHRS4 DLAT DLST DNMT1 DNMT3A DOLPP1 DOT1L DPAGT1 DPM1 DPM2 DPM3 DPYSL2 DTYMK ECHDC2 ECI2 EHMT2 ELOVL1 ELOVL4 ENO2 ENO3 ENTPD2 ENTPD4 ETNK2 EXT1 EXT2 EXTL1 EXTL2 EXTL3 FADS1 FASN FPGS FUCA1 G6PD GAD1 GALC GALE GALK1 GALNS GALNT10 GALNT2 GALNT4 GALNT6 GALNT7 GALNT8 GAMT GART GATM GBA3 GBE1 GBGT1 GCAT GCK GCLM GCNT1 GFPT2 GFUS GGCT GGPS1 GGT7 GLRX GLRX2 GLYCTK GMPPA GMPR2 GMPS GNE GNPDA2 GNPNAT1 GNS GPAA1 GPAT4 GPX7 GSR GSS GSTZ1 GUCY1B1 GYS1 HAGHL HIRIP3 HK1 HK2 HKDC1 HLCS HMBS HMGCL HPRT1 HS2ST1 HS6ST2 HSD17B8 HSD3B7 HYAL3 IDH2 IDS IMPA1 IMPA2 IMPDH1 INPP5A INPPL1 IP6K2 ISYNA1 ITPA IVD KHK KMT5A LAP3 LCAT LOXL2 LPL LSS MAN1B1 MAN1C1 MANSC1 MAOA MBOAT2 ME1 ME3 MECR MGAT2 MGAT4B MGLL MOXD1 MPI MPST MTHFD1 MTHFD2L MVK NADSYN1 NAGK NAGS NAMPT NDST1 NDUFB6 NEU1 NME3 NME4 NME6 NPR2 NT5C NT5C3A NT5E NUDT12 ODC1 OGDH OPLAH OXSM P4HA1 P4HA2 PAFAH1B1 PAFAH1B2 PAFAH1B3 PAFAH2 PAICS PAPSS1 PC PCYT1A PDE1C PDE4A PDE4B PDE4C PDHX PDXK PECR PFKFB3 PFKFB4 PFKL PFKM PFKP PGAM2 PGGHG PGM1 PGM2 PGM3 PIGC PIGG PIGH PIGO PIGP PIGW PIGX PIK3C3 PIK3CA PIK3CD PIK3CG PIK3R1 PLA2G7 PLCB1 PLCB3 PLCB4 PLCD1 PLCD4 PLCE1 PLD1 PLOD1 PLOD2 PLOD3 PLPBP PLPP3 PMM1 PMM2 PNPLA3 PNPLA4 PPA1 PPAT PPT2 PRDX1 PRDX2 PRPS1 PRPS2 PSPH PTDSS2 PTGES PTGR3 PTPMT1 PTS PYCR3 QDPR QTGAL RBP1 RDH5 RFT1 RPE RRM1 RRM2 RRM2B SC5D SCARB1 SDHD SDSL SELENOI SEPHS1 SERPINA1 SERPINA3 SETD7 SGMS1 SHMT1 SLC12A4 SLC16A3 SLC18A1 SLC19A1 SLC1A3 SLC1A5 SLC20A1 SLC20A2 SLC22A4 SLC25A1 SLC25A10 SLC25A14 SLC25A15 SLC25A17 SLC25A22 SLC25A26 SLC25A27 SLC26A6 SLC27A4 SLC29A2 SLC2A1 SLC2A10 SLC2A3 SLC2A6 SLC35A3 SLC35B4 SLC35C1 SLC36A4 SLC37A4 SLC4A3 SLC4A8 SLC52A2 SLC5A12 SLC5A2 SLC5A3 SLC5A6 SLC6A6 SLC6A8 SLC7A11 SLC9A7 SLCO1A2 SLCO4A1 SMPD1 SORD SPCS3 SPTLC1 SPTLC2 SQLE ST3GAL2 ST6GALNAC6 ST8SIA5 STRA6 STS SULT1A3 SUOX SUV39H1 TCIRG1 TFRC THNSL1 THTPA TK1 TM7SF2 TMEM91 TMLHE TST TUSC3 TXNRD1 TXNRD2 TXNRD3 TYMP TYMS UAP1 UAP1L1 UCK1 UCKL1 UCP2 UEVLD UGDH UGP2 UMPS UPP1 UROD UXS1

Column: mmc6.xlsx-Metabolic_Gene_Markers_Tumors-Unnamed_40
Genes (190): AACS AASS ABAT ABCB4 ABCC1 ABCC4 ACACA ACACB ACHE ACLY ACSBG1 ACSS1 ADA ADCY6 AGPAT4 AHCY AKR1B1 ALDH1A1 ALDH1A3 ALDH5A1 AMY2B APOC1 APOE ASNS ASRGL1 ATP1A2 ATP1B1 ATP1B2 ATP6V1B1 B3GAT1 B4GALT3 B4GALT5 BAAT BDH1 CA14 CA2 CBS CD36 CEPT1 CHDH CNDP1 CNP COASY CPT1A CPT1B CROT CTPS2 CYP2D6 CYP3A5 DCTD DGKA DGKI DHFR DOLPP1 EBP EHMT1 ELOVL2 ELOVL4 ELOVL6 ENGASE ENPP1 ENPP2 EPHX2 FADS1 FADS2 FASN FDPS FLAD1 FLVCR1 FMO4 FMO5 FPGS G6PC3 GAD1 GALNT1 GALNT7 GAMT GAPDHS GATM GCDH GCNT1 GGCT GGT7 GLCE GOT2 GPT GYG2 HADH HS3ST1 HS6ST1 HS6ST2 HSD17B1 HSD17B7 IDH2 IDUA INPP1 INPP5E IREB2 ITPKB IVD KCNJ8 KYAT1 MAN2A2 MCCC2 ME2 MGST1 MPST MTR NADK NAGLU NANP NME7 NOS3 NPR1 PDE1C PDE2A PDE3A PDE4D PDE6B PDE7B PDE9A PIGL PIGM PIGS PIGU PIK3C2B PIP4K2B PIP5K1A PLA2G4A PLCB2 PLCG1 PNP PNPO PPOX PRPS2 PTGDS PYCR2 QPRT QTGAL RBKS RBP4 RDH13 RRM2 SARDH SDSL SEPHS1 SETDB1 SGMS1 SGSH SHMT1 SLC10A1 SLC12A7 SLC13A3 SLC15A3 SLC16A7 SLC18A1 SLC19A2 SLC25A19 SLC25A20 SLC26A11 SLC26A2 SLC26A4 SLC27A3 SLC27A4 SLC2A11 SLC2A4 SLC36A1 SLC37A1 SLC38A1 SLC40A1 SLC43A1 SLC46A1 SLC4A4 SLC7A2 SLC9A5 SLCO1C1 SQLE STARD3 STRA6 SULT1A1 SUOX SUV39H1 TBXAS1 TK1 TST TUSC3 TYMS UCK2 UGT8 XYLT2

Column: mmc6.xlsx-Metabolic_Gene_Markers_Tumors-Unnamed_53
Genes (94): ACOT7 ADCY1 ADK ADO AGL AKR1A1 ALDH1L2 AMT AMY2B ASS1 B4GALT1 BHMT2 CA5B CHDH CHPT1 CHST3 CHST6 CMPK1 CMPK2 CUBN CYBRD1 CYP39A1 DBI DGKI DMGDH DPYD DPYSL2 DPYSL3 ENPP1 ENPP2 EXTL1 EXTL2 EXTL3 FDFT1 FPGT G6PD GAPDHS GCLM GLDC GLUD1 GLUD2 GPT2 GUCY1A2 HMOX1 HNMT INPP5D KMT5A LDHC LIPA LRP1 MANSC1 MAOA MGAT5 MOXD1 MTAP MTHFD1L MTHFD2 MVD NDUFA12 NDUFB6 NME2 NNMT NT5E PCK2 PHGDH PIGK PIK3R2 PLCL1 PLD1 PLPBP PLPP3 PRDX1 PRPS1 PSAT1 PTGIS RDH5 SGMS1 SLC17A5 SLC1A5 SLC20A1 SLC27A5 SLC2A13 SLC4A7 SLC6A9 SLC7A11 SLC7A8 SLCO3A1 SOD3 SRM ST3GAL3 ST8SIA1 TMLHE TYR XYLT1

Column: mmc6.xlsx-Metabolic_Gene_Markers_Tumors-Unnamed_67
Genes (138): ABCC2 ABCC5 ABCD1 ACADSB ACP5 ADCY9 ADHFE1 ADK AGA AHCYL2 ALDH1B1 ALDH1L2 ALG6 AMDHD2 ARSA ASPA ATP10A ATP6V0A4 ATP6V1E2 ATP6V1H B3GAT3 BTD C1GALT1 CA13 CA14 CDS2 CHPT1 CLYBL COMTD1 CPS1 CSAD CSGALNACT2 CYB5R1 CYB5R2 CYP27A1 DCT DHCR24 EHHADH ENTPD5 ENTPD6 EXTL1 GAA GALNT3 GANC GBA1 GCAT GCNT2 GGH GGT1 GLUD1 GPAM GPX3 GSTM1 GSTZ1 GYG2 HAGH HAS2 HSD3B7 INPP4B KDSR LIPA LSS MBOAT2 MTHFD1L MTHFS MTMR2 NNT OXCT1 P4HA1 PCBD1 PCYT2 PDE10A PFKFB2 PHGDH PHYH PIGH PIGK PIGV PIGZ PIK3CB PIK3CD PIP4K2A PIP4K2C PLA2G4B PLA2G6 PLCB4 PLCE1 PLD1 PLPP2 PPCDC PPT2 PRDX2 PRODH PYGB RBKS RDH10 RDH11 RENBP SCD SETDB2 SGPL1 SGSH SLC11A2 SLC12A6 SLC13A3 SLC15A4 SLC16A10 SLC16A7 SLC18A2 SLC1A1 SLC1A4 SLC25A16 SLC26A11 SLC29A1 SLC2A13 SLC2A8 SLC35A3 SLC35D1 SLC7A1 SLC7A5 SLC7A8 SLC9A1 SOD3 SPHK1 SPTLC2 SRD5A1 ST6GALNAC2 ST6GALNAC3 SUV39H2 SYNJ2 TPK1 TYMP TYR TYRP1 UGCG UGT2B7 UROS XYLB

Column: mmc4.xlsx-Metabolic_Markers_By_Response-Unnamed_1
Caption: Abbreviations: R = Responders, NR = Non-responders. See also Figures S1 and S2 and **Table S3**  Table S3. Significantly expressed metabolic genes and pathways by response status, including analysis of metabolic clusters, related to Figures 1, 2, S3, and S12
Genes (425): AASDHPPT ACAA1 ACAA2 ACAD8 ACAD9 ACADVL ACAT1 ACAT2 ACLY ACO2 ACOT2 ACOT7 ACOT8 ACOX1 ACOX3 ACP1 ACP2 ACP5 ACSL1 ACSL3 ACSL4 ACSL5 ACYP1 ADA ADCY3 ADCY7 ADH5 ADSL ADSS2 AGA AGPAT1 AHCY AK2 AK3 AKR1A1 AKR1B1 AKR7A2 ALAS1 ALDH18A1 ALDH3A2 ALDH9A1 ALDOA ALG1 ALG12 ALG2 ALG3 ALG5 ALG8 AMDHD2 ANAPC11 APRT ASL ATIC ATP6V0B ATP6V0D1 ATP6V0E1 ATP6V1A ATP6V1B2 ATP6V1C1 ATP6V1D ATP6V1E1 ATP6V1F ATP6V1H AUH B3GAT3 B4GALT3 BCKDHA BLVRA BLVRB BPGM BSG CAD CAT CBR1 CD38 CDS2 CERT1 CES2 CHKB CHST12 CHSY1 CINP CMAS CMPK1 CNDP2 CNP COASY COMT COMTD1 COX4I1 COX5A COX5B COX6A1 COX6B1 COX6C COX7A2 COX7A2L COX7B COX7C COX8A COXFA4 CS CTPS1 CTSA CYB5R1 CYB5R3 CYC1 DAD1 DBI DCK DCTD DCTPP1 DCXR DDOST DECR1 DEGS1 DERA DGKZ DGUOK DHRS4 DLD DLST DNMT1 DPM1 DPM2 DPYSL2 DTYMK DUT EBP ECH1 ECHS1 ECI2 EHMT2 ELOVL1 ELOVL5 ENO1 ENO2 ENTPD1 ENTPD6 ESD ETFA ETFB ETFDH ETNK1 FDFT1 FDPS FH FPGS FTH1 FTL FUCA2 G6PD GAA GALK1 GALK2 GAPDH GART GBA1 GFUS GGCT GGT1 GK GLB1 GLO1 GLRX GLUD1 GLUL GMDS GMPPA GMPR2 GMPS GNPAT GNPDA1 GNS GOT2 GPAA1 GPAT4 GPI GPX1 GPX4 GPX7 GSR GSS GSTK1 GUK1 GUSB GYG1 GYS1 HADH HADHA HADHB HAGH HCST HEXA HEXB HK1 HMGCL HMOX2 HPRT1 HSD17B10 HSD17B7 IDH1 IDH2 IDH3A IDH3B IDH3G IMPA1 IMPDH1 INPP1 INPPL1 IP6K2 ITPA IVD LAP3 LDHA LDHB LIPA LTA4H MAN1B1 MAT2B MDH1 MDH2 ME2 MGAT1 MGAT2 MGST3 MPST MSMO1 MTHFD1 MTHFD2 MTHFS MTMR2 MVD NAA10 NADK NADSYN1 NAGA NAPRT NDUFA1 NDUFA10 NDUFA11 NDUFA12 NDUFA13 NDUFA2 NDUFA3 NDUFA5 NDUFA6 NDUFA7 NDUFA8 NDUFA9 NDUFAB1 NDUFB1 NDUFB10 NDUFB11 NDUFB2 NDUFB3 NDUFB4 NDUFB5 NDUFB6 NDUFB7 NDUFB8 NDUFB9 NDUFC1 NDUFC2 NDUFS1 NDUFS2 NDUFS3 NDUFS4 NDUFS5 NDUFS6 NDUFS7 NDUFS8 NDUFV1 NDUFV2 NDUFV3 NIT2 NME1 NME3 NME6 NNT NT5C NT5C2 NT5C3A NUDT5 NUDT9 OGDH P4HA1 P4HB PAFAH1B2 PAFAH1B3 PAICS PANK4 PAPSS1 PCBD1 PCCB PCK2 PCYT1A PDE6D PDHA1 PDHB PEMT PEPD PFKL PFKP PGAM1 PGD PGK1 PGLS PGM1 PGM2 PI4KB PIGO PIGP PIGS PIGT PIK3R5 PIP4K2C PIP5K1A PISD PKM PLOD3 PLPBP PMM1 PMVK POMP PPA1 PPCDC PPCS PPT1 PRDX1 PRDX2 PRDX3 PRDX6 PRPS1 PRPS2 PTDSS1 PTGES3 PTPMT1 PYGB QTGAL RDH11 RFT1 RPE RPN1 RPN2 RRM1 SAT1 SAT2 SCP2 SDHA SDHB SDHC SDHD SEC11A SEC11C SEPHS1 SEPHS2 SETDB1 SGMS1 SGPL1 SHMT1 SHMT2 SLC11A2 SLC15A4 SLC16A1 SLC16A3 SLC1A5 SLC20A1 SLC25A1 SLC25A11 SLC25A17 SLC25A26 SLC25A3 SLC25A5 SLC25A6 SLC27A2 SLC2A8 SLC35B2 SLC38A5 SLC3A2 SLC4A2 SMPD4 SMS SOD1 SPCS1 SPCS2 SPCS3 SPHK2 SPTLC1 SPTLC2 SQLE ST3GAL1 ST3GAL5 STARD3 SUCLA2 SUCLG1 SYNJ1 TALDO1 TBXAS1 TCIRG1 TFRC TGDS TKT TPI1 TPP1 TXN TXN2 TXNRD1 TYMP TYMS UCK2 UCKL1 UCP2 UEVLD UGP2 UPP1 UQCR10 UQCR11 UQCRB UQCRC1 UQCRC2 UQCRFS1 UQCRH UQCRQ UROD

Column: mmc4.xlsx-Metabolic_Markers_By_Response-Unnamed_13
Genes (280): AASDHPPT ACAA1 ACAA2 ACAD9 ACAT2 ACLY ACOT2 ACOT7 ACOX3 ACP1 ACP2 ACP5 ADA ADH5 ADSS2 AK2 AK3 AKR1B1 AKR7A2 ALAS1 ALDH9A1 ALDOA ALG5 ALG8 ANAPC11 APRT ARSA ASL ATIC ATP6V0B ATP6V0D1 ATP6V0E1 ATP6V1A ATP6V1B2 ATP6V1D ATP6V1E1 ATP6V1F B3GAT3 B4GALT3 BLVRA BSG CBR1 CD38 CHKB CHST12 CINP CMPK1 CNP COASY COMT COX4I1 COX5A COX5B COX6A1 COX6B1 COX6C COX7A2 COX7B COX7C COX8A COXFA4 CPT1B CTPS1 CYB5R3 CYC1 DAD1 DBI DCTD DCTPP1 DCXR DDOST DECR1 DGUOK DLD DNMT1 DPM2 DPYSL2 EBP ECH1 ECHS1 EHMT2 ELOVL1 ELOVL5 ENO1 ENO2 ESD ETFA ETFB ETNK1 EXT2 FDFT1 FDPS FECH FH FLAD1 FPGS FTH1 FTL G6PD GAPDH GART GFUS GGCT GLB1 GLRX GMPR2 GMPS GPI GPX1 GPX7 GSS GSTK1 GUK1 GUSB GYG1 GYS1 HADH HADHA HADHB HAGHL HCST HMGCL HMOX2 HPRT1 HSD17B10 IDH2 IDH3A IDH3B IDH3G IMPDH1 INPP1 INPP5D IP6K2 ITPA IVD LAP3 LDHA LDHB LHPP MAT2B MDH1 MDH2 MGAT1 MGST3 MPST MSMO1 MTHFD1 MTHFD2 MVD NAA10 NAGA NAPRT NDUFA10 NDUFA11 NDUFA12 NDUFA13 NDUFA2 NDUFA3 NDUFA6 NDUFA7 NDUFA8 NDUFA9 NDUFAB1 NDUFB1 NDUFB10 NDUFB11 NDUFB2 NDUFB3 NDUFB4 NDUFB5 NDUFB6 NDUFB7 NDUFB8 NDUFB9 NDUFC1 NDUFC2 NDUFS3 NDUFS4 NDUFS5 NDUFS6 NDUFS7 NDUFS8 NDUFV1 NDUFV2 NDUFV3 NME1 NME3 NT5C NT5C3A NUDT5 P4HB PAFAH1B2 PAFAH1B3 PAICS PANK4 PCBD1 PCCB PCK2 PDHB PEPD PFKP PGAM1 PGD PGK1 PGLS PGM1 PI4KB PIGS PIGT PIP4K2C PKM PLCG2 PLCXD2 PMVK POMP PPT1 PRDX1 PRDX2 PRDX3 PRDX6 PRPS1 PTDSS1 PTGES3 RFT1 RPN1 RPN2 RRM1 SAT1 SAT2 SCP2 SDHB SDHD SEC11A SEC11C SGMS1 SGPL1 SHMT1 SHMT2 SLC25A11 SLC25A20 SLC25A26 SLC25A3 SLC25A5 SLC25A6 SLC27A2 SLC38A5 SLC3A2 SLC43A1 SLC4A2 SMPD4 SMS SOD1 SPCS2 SPCS3 SPTLC2 SQLE ST3GAL1 STARD3 SUCLG1 TALDO1 TCIRG1 TKT TPI1 TPP1 TXN TXN2 TYMP TYMS UCKL1 UCP2 UGP2 UQCR10 UQCR11 UQCRB UQCRC1 UQCRFS1 UQCRH UQCRQ UROD VNN2

Column: mmc4.xlsx-Metabolic_Gene_Markers-Unnamed_1
Genes (103): ABCC1 ACLY ACOT2 ACOX3 ACP5 ACSL4 ADH5 AK1 AK3 ALDH18A1 ALDH3A2 ALDOC ASNS ATP2B4 AUH B3GNT2 B4GALT3 BPGM C2 CD38 CHKB CHPF CHST12 COX5A COX8A DGKH DGKZ DGUOK DLD DNMT3A ECH1 ENTPD1 FUT8 GALK2 GALNT1 GALNT2 GFUS GGT1 GMDS GPD2 GPI HCST HIBCH HK1 HMOX2 HS3ST3B1 IMPA1 INPP1 INPP4B IP6K2 ITPKB LDHB MAN1A2 MAT2B MCCC2 MDH1 MDH2 MGAT2 MPST MSMO1 MTHFD2 MTMR2 NDUFA13 NDUFC2 NDUFV2 NME7 NUDT2 NUDT5 PDE3B PDE4D PDHB PFKP PGAM1 PGAP1 PGGHG PHEX PIP4K2C PKM PLA2G6 PLCG1 PLPP1 PRDX2 PRDX3 PRPS1 PSAT1 RDH10 RPIA SARDH SCLY SDHC SEC11A SEC11C SLC25A12 SLC25A20 SLC27A2 SLC2A8 SOD1 SQLE ST6GALNAC6 ST8SIA1 SUOX TM7SF2 UXS1

Column: mmc4.xlsx-Metabolic_Gene_Markers-Unnamed_14
Genes (21): AGPAT4 AMD1 ATP1B3 C4A DHCR7 IDI1 NEU1 OAT PDE3B PDE4A PDE4B PDE4D PFKFB3 PGAP1 PIK3R1 SC5D SLC16A1 SLC25A4 SLC38A2 SLC7A5 UAP1

Column: mmc4.xlsx-Metabolic_Gene_Markers-Unnamed_27
Genes (42): ABCA1 ADK AGPAT5 ALDH5A1 ALOX5 ATP6V0A1 B3GNT7 C5 CA2 CEPT1 DGKD GALNT3 GALNT6 GANC GATM GBGT1 HSD17B4 KMO KYNU LHPP LTA4H MANBA MGAT5 NT5E OXSM PFKFB2 PIGB PIK3C2B PIKFYVE PLCG2 PTGS1 RRM2B SC5D SLC23A2 SLC25A4 SLC2A11 SLC2A5 SLC2A6 SLC37A1 SLC5A6 SMPD2 ST6GAL1

Column: mmc4.xlsx-Metabolic_Gene_Markers-Unnamed_40
Genes (675): AACS AASDHPPT ABCC1 ABCD3 ACAA1 ACAA2 ACACA ACAD8 ACAD9 ACADM ACADS ACADVL ACAT1 ACAT2 ACLY ACO2 ACOT2 ACOT7 ACOT8 ACOX1 ACOX3 ACP1 ACP2 ACP5 ACSL1 ACSL3 ACSL4 ACSL5 ACY1 ACYP1 ADA ADCY3 ADH5 ADK ADSL ADSS2 AFMID AGA AGPAT1 AGPAT2 AGPAT3 AGPAT5 AHCY AHCYL1 AK2 AK3 AK4 AKR1A1 AKR1B1 AKR7A2 ALAD ALAS1 ALDH18A1 ALDH1B1 ALDH3A2 ALDH5A1 ALDH6A1 ALDH9A1 ALDOC ALG1 ALG12 ALG3 ALG5 ALG6 ALG8 AMD1 AMDHD2 ANAPC11 APRT ARG2 ASL ASNS ASRGL1 ATIC ATP1A1 ATP1B3 ATP2B4 ATP6V0A2 ATP6V0B ATP6V0D1 ATP6V0E1 ATP6V1A ATP6V1B2 ATP6V1C1 ATP6V1D ATP6V1E1 ATP6V1F ATP6V1H ATP8A1 AUH B3GALT4 B3GAT3 B3GNT2 B4GALT3 BCAT1 BCAT2 BCKDHA BCKDHB BDH1 BLVRA BPGM BPNT1 BSG C1GALT1 C6 CAD CAT CBR1 CBR3 CD38 CDIPT CDS2 CERK CERT1 CES2 CHKB CHPF CHST11 CHST12 CHSY1 CINP CMAS CMPK1 CNDP2 CNP COASY COMT COMTD1 COQ2 COQ3 COQ6 COQ7 COX5A COX5B COX6A1 COX6B1 COX6C COX7A2 COX7A2L COX7B COX7C COX8A COXFA4 CPT1A CPT2 CRAT CRLS1 CS CSGALNACT2 CTPS1 CTSA CYB5R3 CYBRD1 CYC1 CYP27B1 CYP51A1 DAD1 DBI DCK DCTD DCTPP1 DCXR DDOST DECR1 DECR2 DEGS1 DERA DGKH DGKZ DGUOK DHCR24 DHCR7 DHFR DHODH DHRS4 DLAT DLD DLST DNMT1 DNMT3A DOLPP1 DOT1L DPAGT1 DPM1 DPM2 DPM3 DPYSL2 DTYMK DUT EBP ECH1 ECHS1 ECI2 EHMT1 EHMT2 ELOVL1 ELOVL5 ENO1 ENO2 ENTPD1 ESD ETFA ETFB ETFDH EXT2 FADS2 FAH FDFT1 FDPS FECH FH FLAD1 FPGS FPGT FUCA2 FUT8 G6PC3 G6PD GALE GALK1 GALK2 GALNT1 GALNT11 GALNT2 GALNT7 GALT GAMT GART GBA1 GBE1 GCDH GCH1 GCNT1 GCSH GFPT1 GFUS GGCT GGH GGPS1 GGT1 GK GLA GLB1 GLO1 GLRX GLRX2 GLS GLUD1 GLYCTK GMDS GMPPA GMPPB GMPR2 GMPS GNPAT GNPDA2 GNPNAT1 GOT1 GOT2 GPAA1 GPAT4 GPD2 GPI GPX1 GPX4 GPX7 GRHPR GSR GSS GSTM1 GSTZ1 GUK1 GUSB GYG1 GYS1 HACL1 HADH HADHA HADHB HAGH HAGHL HCST HEXA HEXB HIBADH HIBCH HIRIP3 HK1 HMBS HMGCL HMGCR HMGCS1 HMOX1 HMOX2 HPRT1 HS6ST1 HSD11B1 HSD17B10 HSD17B4 HSD17B7 HSD17B8 IDH1 IDH2 IDH3A IDH3B IDH3G IDI1 IMPA1 IMPDH1 IMPDH2 INPP1 INPP4A INPP4B INPP5B INPPL1 IP6K1 IP6K2 IREB2 ITPA ITPKB IVD KDSR KHK KYAT3 LAP3 LDHA LDHB LHPP MAN1A1 MAN1A2 MAN1B1 MAN2A1 MAN2A2 MAT2A MAT2B MCAT MCCC1 MCCC2 MCEE MDH1 MDH2 ME2 MECR MGAT1 MGAT2 MGST3 MIA3 MMUT MPI MPST MSMO1 MTAP MTHFD1 MTHFD1L MTHFD2 MTHFD2L MTHFS MTMR1 MTMR2 MTR MVD MVK NAA10 NAGA NAGK NAGLU NAMPT NANS NAPRT NDUFA1 NDUFA10 NDUFA11 NDUFA12 NDUFA13 NDUFA2 NDUFA3 NDUFA5 NDUFA6 NDUFA7 NDUFA8 NDUFA9 NDUFAB1 NDUFB1 NDUFB10 NDUFB11 NDUFB2 NDUFB3 NDUFB4 NDUFB5 NDUFB6 NDUFB7 NDUFB8 NDUFB9 NDUFC1 NDUFC2 NDUFS1 NDUFS2 NDUFS3 NDUFS4 NDUFS5 NDUFS6 NDUFS7 NDUFS8 NDUFV1 NDUFV2 NDUFV3 NIT2 NME1 NME2 NME6 NME7 NMNAT1 NNT NSDHL NT5C NT5C2 NT5C3A NUDT2 NUDT5 NUDT9 OAT ODC1 OGDH OXCT1 P4HB PAFAH1B1 PAFAH1B2 PAFAH1B3 PAICS PANK2 PANK4 PAPSS1 PC PCBD1 PCBD2 PCCB PCK2 PCYT1A PDE3B PDE4D PDE6D PDHA1 PDHB PDHX PDXK PECR PEMT PEPD PFAS PFKL PFKM PFKP PGAM1 PGD PGK1 PGLS PGM1 PGM2 PGS1 PHEX PHGDH PHYH PI4KA PI4KB PIGA PIGB PIGC PIGF PIGG PIGH PIGK PIGL PIGM PIGN PIGO PIGP PIGQ PIGS PIGT PIGU PIGV PIGW PIK3C2A PIK3C3 PIK3CD PIK3CG PIP4K2C PIP5K1A PISD PKM PLA2G12A PLA2G6 PLCG1 PLOD1 PLPBP PLPP1 PMM1 PMM2 PMVK PNP PNPO POMP PPA1 PPA2 PPCDC PPCS PPOX PPT1 PPT2 PRDX1 PRDX2 PRDX3 PRDX6 PRPS1 PRPS2 PSAT1 PTDSS1 PTGES2 PTGES3 PTPMT1 PTS PYCR1 PYCR2 PYGB QDPR QPRT QTGAL RDH10 RDH11 RDH13 RFK RFT1 RPE RPIA RPN1 RPN2 RRM1 RRM2 SARDH SCD SCLY SCP2 SDHA SDHB SDHC SDHD SEC11A SEC11C SELENOI SEPHS1 SEPHS2 SETDB1 SETDB2 SGMS1 SGPL1 SHMT1 SHMT2 SLC12A2 SLC16A1 SLC16A7 SLC19A1 SLC1A4 SLC1A5 SLC20A1 SLC20A2 SLC25A1 SLC25A11 SLC25A12 SLC25A13 SLC25A14 SLC25A17 SLC25A19 SLC25A20 SLC25A22 SLC25A26 SLC25A3 SLC25A5 SLC26A6 SLC27A2 SLC27A3 SLC27A5 SLC29A1 SLC2A1 SLC2A8 SLC33A1 SLC35A1 SLC35A2 SLC35A3 SLC35B2 SLC35B4 SLC35C1 SLC36A1 SLC37A1 SLC37A4 SLC38A1 SLC38A2 SLC38A5 SLC3A2 SLC43A1 SLC4A2 SLC4A7 SLC52A2 SLC5A3 SLC5A6 SLC6A6 SLC7A1 SLC7A5 SLC7A6 SLC9A8 SLCO4A1 SMPD2 SMPD4 SMS SOAT1 SOD1 SORD SPCS1 SPCS2 SPCS3 SPHK2 SPTLC1 SPTLC2 SQLE SRD5A1 SRM ST3GAL3 ST3GAL4 ST6GALNAC6 STARD3 SUCLA2 SUCLG1 SUCLG2 SULT1A1 SULT1A3 SUOX SUV39H1 SUV39H2 SYNJ1 TALDO1 TCIRG1 TFRC TGDS TK1 TKT TM7SF2 TPI1 TPK1 TST TXN TXN2 TXNRD1 TXNRD2 TYMS UAP1 UCK1 UCK2 UCKL1 UCP2 UEVLD UGDH UGP2 UMPS UQCR10 UQCR11 UQCRB UQCRC1 UQCRC2 UQCRFS1 UQCRH UQCRQ UROD UROS UXS1 VNN2 XYLT2

Column: mmc4.xlsx-Metabolic_Gene_Markers-Unnamed_53
Genes (462): ABCA1 ABCC3 ABCC5 ACAA1 ACAA2 ACADVL ACO2 ACOX1 ACP2 ACP3 ACP5 ACSL1 ACSL3 ACSL4 ACSS2 ADCY7 AFMID AGPAT1 AGPAT2 AGPAT3 AGPAT4 AHCY AHCYL1 AK2 AK4 AKR1A1 ALAD ALAS1 ALDH1A1 ALDH1A2 ALDH1B1 ALDH2 ALDH3A2 ALDH3B1 ALG2 ALG3 ALOX15B ALOX5 AMDHD2 AMPD2 AMPD3 ANAPC11 ANPEP APOC1 APOC2 APOE AQP9 ARSB ASAH1 ASL ASRGL1 ATP1A1 ATP1B1 ATP1B3 ATP2B1 ATP6V0A1 ATP6V0B ATP6V0C ATP6V0D1 ATP6V0E1 ATP6V1A ATP6V1B2 ATP6V1C1 ATP6V1D ATP6V1E1 ATP6V1F ATP6V1G1 ATP6V1H B3GALNT1 B3GNT5 B3GNT7 B4GALT7 BCAT1 BCKDHA BLVRA BLVRB BSG C7 CA2 CAT CBR1 CD36 CDA CEPT1 CERT1 CES2 CH25H CHKA CHSY1 CINP CNDP2 CNP COASY COMT COQ2 COX5A COX5B COX6A1 COX6B1 COX7A2 COX7B COX8A COXFA4 CPT2 CRAT CS CSGALNACT2 CTSA CYB5D1 CYB5R1 CYB5R3 CYBRD1 CYC1 CYP1B1 CYP27A1 CYP2S1 CYP51A1 DBI DCTPP1 DDO DECR1 DECR2 DEGS1 DERA DHRS4 DOT1L DPAGT1 DPM1 DPYD DPYSL2 ECHS1 ELOVL1 ENPP2 ENTPD1 ENTPD6 ESD ETFA ETFB EXT2 FADS1 FADS2 FAH FBP1 FDFT1 FOLR2 FPGT FUCA1 FUCA2 G6PC3 G6PD GAA GALC GALE GALK1 GALNS GALNT3 GALNT6 GALNT7 GANC GATM GBA1 GBE1 GBGT1 GCH1 GCNT1 GK GLA GLB1 GLCE GLRX GLRX2 GLUD1 GLUL GMPPA GMPR GNPDA1 GNS GPAA1 GPAT4 GPD2 GPX1 GPX3 GPX4 GRHPR GSS GSTZ1 GUCY1A1 GUSB GYS1 HAAO HADHA HADHB HEXA HEXB HK1 HK2 HK3 HMBS HMGCL HMGCR HMOX1 HNMT HPGDS HPRT1 HS6ST1 HSD11B1 HSD17B10 HSD17B4 HSD3B7 IDH1 IDH3A IDH3B IDH3G IDO1 IMPDH1 INPPL1 KDSR KMO KMT2C KYNU LAP3 LHPP LIPA LPL LRP1 LTA4H LTC4S MAN2A2 MAN2B1 MAN2C1 MANBA MAT2A MDH2 ME1 ME2 MGAT1 MGLL MGST1 MGST2 MGST3 MPST MTHFD1L MTHFD2 MTHFD2L MTHFR MTHFS MTMR3 NADK NAGA NAGK NAGLU NAMPT NANS NAPRT NDST1 NDST2 NDUFA1 NDUFA12 NDUFA2 NDUFA6 NDUFA8 NDUFAB1 NDUFB1 NDUFB2 NDUFB3 NDUFB4 NDUFB5 NDUFB6 NDUFB7 NDUFB9 NDUFC1 NDUFC2 NDUFS2 NDUFS3 NDUFS4 NDUFS6 NDUFS7 NDUFV3 NEU1 NLN NME1 NME2 NME4 NME6 NME7 NMNAT1 NT5C2 NUDT9 OAT OGDH OXSM P4HA1 P4HA2 P4HB PANK2 PAPSS1 PAPSS2 PC PCBD1 PCCA PCK2 PCYT1A PDE4A PDHX PDXK PEPD PFKFB2 PFKFB3 PFKFB4 PFKL PGD PGLS PGM2 PGS1 PIGA PIGF PIGP PIGS PIGV PIK3CB PIK3R5 PISD PKM PLA2G4A PLA2G7 PLCB2 PLCG2 PLD1 PLD2 PLOD1 PLOD3 PLPBP PNP PNPLA4 PNPO POMP PPA1 PPA2 PPCDC PPCS PPT1 PRDX1 PRDX3 PRDX6 PTDSS1 PTEN PTGES2 PTGS1 PTGS2 PTPMT1 PTS PYGB PYGL QDPR QTGAL RBKS RENBP RFK RPE RPN1 RRM2B SAT1 SAT2 SCARB1 SCD SDHB SDHC SDHD SDS SDSL SEC11A SERPINA1 SETD7 SETDB1 SGPL1 SGSH SLC11A1 SLC11A2 SLC12A3 SLC12A7 SLC15A3 SLC15A4 SLC16A3 SLC17A5 SLC19A1 SLC1A3 SLC1A5 SLC22A4 SLC23A2 SLC25A1 SLC25A11 SLC25A13 SLC25A19 SLC26A11 SLC26A6 SLC27A1 SLC27A3 SLC29A1 SLC29A3 SLC2A5 SLC2A6 SLC2A9 SLC35A1 SLC36A1 SLC3A2 SLC43A2 SLC46A1 SLC4A2 SLC52A2 SLC6A12 SLC6A6 SLC7A11 SLC7A7 SLC7A8 SLC8A1 SLCO2B1 SLCO3A1 SLCO4A1 SMS SOAT1 SOD2 SORD SPCS3 SPHK1 SPR SPTLC1 SPTLC2 SRD5A1 ST3GAL2 ST3GAL4 ST3GAL6 SUCLG1 SULT1A1 SULT1A3 SUOX SYNJ1 TALDO1 TBXAS1 TCIRG1 THTPA TK2 TKT TMEM91 TMLHE TPI1 TPK1 TPP1 TST TXN TXN2 TXNRD1 TXNRD2 TYMP UCK2 UGDH UPP1 UQCR10 UQCR11 UQCRC1 UQCRH UQCRQ UROD

Column: mmc4.xlsx-Metabolic_Gene_Markers-Unnamed_66
Genes (802): AACS AASDHPPT ABCA1 ABCC1 ABCC3 ABCC5 ABCD3 ACAA1 ACAA2 ACACA ACAD10 ACAD11 ACAD8 ACAD9 ACADM ACADS ACADVL ACAT1 ACAT2 ACE ACLY ACO1 ACO2 ACOT2 ACOT7 ACOT8 ACOX1 ACOX3 ACP1 ACP2 ACP3 ACP5 ACSL1 ACSL3 ACSL4 ACSL5 ACSS2 ACY1 ACYP1 ACYP2 ADCY3 ADCY7 ADH5 ADK ADSL ADSS2 AFMID AGA AGPAT1 AGPAT2 AGPAT4 AGPAT5 AHCY AHCYL1 AK2 AK3 AK4 AKR1A1 AKR1B1 AKR7A2 ALAD ALAS1 ALDH18A1 ALDH1A1 ALDH1A2 ALDH1B1 ALDH2 ALDH3A2 ALDH3B1 ALDH6A1 ALDH7A1 ALDH9A1 ALDOC ALG1 ALG12 ALG2 ALG3 ALG5 ALG6 ALG8 ALOX15B ALOX5 AMD1 AMDHD2 AMPD2 AMPD3 AMT ANAPC11 ANPEP APOC1 APOC2 APOE APRT AQP9 ARG2 ARSA ARSB ASAH1 ASL ASRGL1 ATIC ATP1A1 ATP1B1 ATP1B3 ATP2B1 ATP6V0A1 ATP6V0B ATP6V0C ATP6V0D1 ATP6V0E1 ATP6V1A ATP6V1B2 ATP6V1C1 ATP6V1D ATP6V1E1 ATP6V1F ATP6V1G1 ATP6V1H B3GALNT1 B3GALT4 B3GAT3 B3GNT2 B3GNT5 B3GNT7 B4GALT1 B4GALT3 B4GALT7 BCAT1 BCAT2 BCKDHA BCKDHB BDH1 BLVRA BLVRB BPNT1 BSG BTD C1GALT1 CA2 CAD CAT CBR1 CBR3 CD36 CDA CDIPT CDS2 CEPT1 CERT1 CES2 CH25H CHKA CHKB CHPF2 CHST11 CHSY1 CINP CMAS CMPK1 CNDP2 CNP COASY COMT COMTD1 COQ2 COQ3 COQ6 COQ7 COX5A COX5B COX6A1 COX6B1 COX6C COX7A2 COX7A2L COX7B COX7C COX8A COXFA4 CPT2 CRAT CRLS1 CS CSGALNACT2 CTPS1 CTSA CYB5D1 CYB5R1 CYB5R3 CYBRD1 CYC1 CYP1B1 CYP27A1 CYP27B1 CYP2S1 CYP51A1 DAD1 DBI DCK DCTD DCTPP1 DCXR DDO DDOST DECR1 DECR2 DEGS1 DERA DGUOK DHCR24 DHCR7 DHFR DHODH DHRS4 DLAT DLD DLST DNMT1 DNMT3A DOLPP1 DOT1L DPAGT1 DPM1 DPM2 DPM3 DPYD DPYSL2 DTYMK DUT EBP ECH1 ECHDC2 ECHS1 ECI2 EHMT1 EHMT2 ELOVL1 ELOVL5 ENO1 ENO2 ENPP2 ENTPD1 ENTPD4 ENTPD6 ESD ETFA ETFB ETFDH ETNK1 EXT2 FADS1 FADS2 FAH FBP1 FDFT1 FDPS FECH FH FLAD1 FOLR2 FPGS FPGT FUCA1 FUCA2 G6PC3 G6PD GAA GALC GALE GALK1 GALK2 GALNS GALNT11 GALNT2 GALNT6 GALNT7 GALT GAMT GANC GART GATM GBA1 GBE1 GBGT1 GCDH GCNT1 GCSH GFPT1 GFUS GGCT GGH GGPS1 GGT1 GK GLA GLB1 GLCE GLO1 GLRX GLRX2 GLUD1 GLUL GLYCTK GMDS GMPPA GMPPB GMPR GMPR2 GMPS GNPAT GNPDA1 GNPDA2 GNPNAT1 GNS GOT1 GOT2 GPAA1 GPAT4 GPD2 GPI GPX1 GPX3 GPX4 GRHPR GSS GSTK1 GSTZ1 GUCY1A1 GUK1 GUSB GYG1 GYS1 HAAO HACL1 HADH HADHA HADHB HAGH HAGHL HCST HEXA HEXB HIBADH HIBCH HIRIP3 HK1 HK2 HK3 HMBS HMGCL HMGCR HMOX1 HMOX2 HNMT HPGDS HPRT1 HSD11B1 HSD17B10 HSD17B4 HSD17B8 HSD3B7 IDH1 IDH2 IDH3A IDH3B IDH3G IDO1 IMPA1 IMPDH1 IMPDH2 INPP1 INPP5B INPP5D INPPL1 IP6K1 IP6K2 IREB2 ITPA IVD KDSR KHK KMO KYAT3 KYNU LAP3 LDHA LDHB LHPP LIPA LPL LRP1 LSS LTA4H LTC4S MAN1B1 MAN2A2 MAN2B1 MAN2C1 MANBA MAOA MAT2A MAT2B MCAT MCCC1 MCCC2 MCEE MDH1 MDH2 ME1 ME2 MECR MGAT1 MGAT2 MGAT4A MGLL MGST1 MGST2 MGST3 MIA3 MMUT MPI MPST MSMO1 MTAP MTHFD1 MTHFD1L MTHFD2 MTHFD2L MTHFS MTMR2 MTMR3 MTR MVD MVK NAA10 NADK NADSYN1 NAGA NAGK NAGLU NAMPT NANS NAPRT NDST1 NDST2 NDUFA1 NDUFA10 NDUFA11 NDUFA12 NDUFA13 NDUFA2 NDUFA3 NDUFA5 NDUFA6 NDUFA7 NDUFA8 NDUFA9 NDUFAB1 NDUFB1 NDUFB10 NDUFB11 NDUFB2 NDUFB3 NDUFB4 NDUFB5 NDUFB6 NDUFB7 NDUFB8 NDUFB9 NDUFC1 NDUFC2 NDUFS1 NDUFS2 NDUFS3 NDUFS4 NDUFS5 NDUFS6 NDUFS7 NDUFS8 NDUFV1 NDUFV2 NDUFV3 NEU1 NIT2 NLN NME1 NME2 NME3 NME4 NME6 NME7 NMNAT1 NMRK1 NNT NSDHL NT5C NT5C2 NT5C3A NUDT2 NUDT5 NUDT9 OAT OGDH OXSM P4HA1 P4HA2 P4HB PAFAH1B1 PAFAH1B2 PAFAH1B3 PAFAH2 PAICS PANK2 PANK4 PAPSS1 PAPSS2 PC PCBD1 PCBD2 PCCA PCCB PCK2 PCYT1A PDE6D PDHA1 PDHB PDHX PDXK PECR PEMT PEPD PFAS PFKFB2 PFKFB3 PFKFB4 PFKL PFKM PFKP PGAM1 PGD PGK1 PGLS PGM1 PGM2 PGM3 PGS1 PHGDH PHYH PI4KA PI4KB PIGA PIGB PIGC PIGF PIGG PIGH PIGK PIGL PIGN PIGO PIGP PIGQ PIGS PIGT PIGU PIGV PIGW PIK3C2A PIK3C3 PIK3CB PIK3R5 PIP4K2C PIP5K1A PISD PKM PLA2G12A PLA2G4A PLA2G7 PLCB2 PLCD1 PLCG2 PLD1 PLD2 PLOD1 PLOD3 PLPBP PLPP1 PMM1 PMM2 PMVK PNP PNPLA4 PNPO POMP PPA1 PPA2 PPCDC PPCS PPOX PPT1 PPT2 PRDX1 PRDX2 PRDX3 PRDX6 PRPS2 PTDSS1 PTEN PTGES2 PTGES3 PTGS1 PTGS2 PTPMT1 PTS PYCR1 PYGB PYGL QDPR QTGAL RDH11 RDH13 RENBP RFK RFT1 RPE RPIA RPN1 RPN2 RRM1 RRM2 RRM2B SAT2 SC5D SCARB1 SCD SCP2 SDHA SDHB SDHC SDHD SDS SDSL SEC11A SEC11C SEPHS1 SEPHS2 SERPINA1 SETD7 SETDB1 SETDB2 SGMS1 SGPL1 SGSH SHMT1 SHMT2 SLC11A1 SLC11A2 SLC12A7 SLC15A3 SLC16A1 SLC16A3 SLC17A5 SLC19A1 SLC1A3 SLC1A4 SLC1A5 SLC20A1 SLC20A2 SLC22A4 SLC23A2 SLC25A1 SLC25A11 SLC25A12 SLC25A13 SLC25A14 SLC25A17 SLC25A19 SLC25A20 SLC25A26 SLC25A3 SLC25A5 SLC26A11 SLC26A6 SLC27A1 SLC27A3 SLC27A5 SLC29A1 SLC29A3 SLC2A1 SLC2A11 SLC2A5 SLC2A6 SLC2A8 SLC2A9 SLC33A1 SLC35A1 SLC35A2 SLC35A3 SLC35B2 SLC35B4 SLC35C1 SLC36A1 SLC37A1 SLC37A4 SLC38A2 SLC3A2 SLC43A1 SLC43A2 SLC46A1 SLC4A2 SLC4A7 SLC52A2 SLC5A3 SLC5A6 SLC6A12 SLC6A6 SLC7A11 SLC7A6 SLC7A7 SLC7A8 SLC8A1 SLC9A8 SLCO2B1 SLCO3A1 SLCO4A1 SMPD2 SMPD4 SMS SOAT1 SOD1 SOD2 SORD SPCS1 SPCS2 SPCS3 SPHK1 SPHK2 SPR SPTLC1 SPTLC2 SQLE SRD5A1 SRM ST3GAL1 ST3GAL3 ST3GAL4 ST3GAL5 ST3GAL6 ST6GAL1 STARD3 SUCLA2 SUCLG1 SUCLG2 SULT1A1 SULT1A3 SUOX SUV39H1 SUV39H2 SYNJ1 TALDO1 TBXAS1 TCIRG1 TFRC TGDS THTPA TK1 TK2 TKT TMEM91 TMLHE TPI1 TPK1 TPP1 TRDMT1 TST TXN TXN2 TXNRD1 TXNRD2 TYMP TYMS UAP1 UCK1 UCK2 UCKL1 UCP2 UEVLD UGDH UGP2 UMPS UPP1 UQCR10 UQCR11 UQCRB UQCRC1 UQCRC2 UQCRFS1 UQCRH UQCRQ UROD UROS UXS1

Column: mmc4.xlsx-Metabolic_Gene_Markers-Unnamed_79
Genes (135): ACADM ACADVL ACP1 ACP2 AGA AHCY AKR1A1 AKR1B1 ALDH18A1 ALG1 ALG2 ALG3 ALG5 ALG8 ANAPC11 ARSA ARSB ASAH1 ASNS ATP6V0A1 ATP6V0B B4GALT3 B4GALT7 BSG C9 CD38 CHPF CHPF2 COMTD1 COX5A COX5B COX7A2 CYP51A1 DAD1 DDOST DPAGT1 DPM2 DPM3 EHMT1 FDPS FUCA2 FUT8 G6PC3 GALK1 GCSH GFUS GGH GLA GLRX GMPPA GMPPB GPAA1 GPX1 GPX7 GUSB HEXB HMBS HSD17B8 KHK LTC4S MAN2B1 MCEE MGAT1 MGLL MPST NAGK NANS NDUFA1 NDUFA11 NDUFA3 NDUFAB1 NDUFB1 NDUFB10 NDUFB11 NDUFB3 NDUFB4 NDUFB7 NDUFC1 NDUFC2 NDUFS6 NDUFS8 NEU1 NME1 NME2 NME3 NME4 NMRK1 NUDT2 P4HB PAPSS1 PEMT PGM3 PHGDH PIGH PIGK PIGM PIGP PIK3CG PLCG2 PLOD1 PLOD3 PMM2 PNPLA4 PPCDC PPOX PRDX1 PRDX2 PSAT1 PYCR1 QPRT RPN1 RPN2 SAT2 SEC11C SHMT2 SLC1A4 SLC1A5 SLC25A4 SLC2A11 SLC2A5 SLC33A1 SLC38A5 SLC3A2 SLC52A2 SLC7A7 SPCS1 SPCS2 SPCS3 SRM ST6GAL1 TM7SF2 TYMP UAP1 UQCRH UQCRQ
